Paper: PMC12820275
Source: Rummagene, which extracts columns of genes from supplementary tables. Genes are given as human symbols even where the study used another organism, and not in the table's order.

Column: 41467_2025_65229_MOESM4_ESM.xlsx-Fig_1-Unnamed_1; 41467_2025_65229_MOESM4_ESM.xlsx-Fig_1-Unnamed_4; 41467_2025_65229_MOESM4_ESM.xlsx-Fig_S1-Unnamed_1
Genes (11): CRTC1, NCOA1, NCOA2, NCOA3, NCOA6, NRIP1, PPARGC1A, PPARGC1B, PRDM16, RB1, SIRT1

Column: 41467_2025_65229_MOESM4_ESM.xlsx-Fig_1-Unnamed_18
Genes (7): ESR1, NCOA1, NCOA2, NCOA3, PPARGC1A, PPARGC1B, PRDM16

Column: 41467_2025_65229_MOESM4_ESM.xlsx-Fig_S3-Unnamed_136; 41467_2025_65229_MOESM4_ESM.xlsx-Fig_S3-Unnamed_162
Genes (6): CIDEA, CPT1B, FGF21, PPARGC1A, PPARGC1B, UCP1
